Source: Rummagene, which extracts columns of genes from supplementary tables. Genes are given as human symbols even where the study used another organism, and not in the table's order.

Genes (5): LRRK2, PINK1, PRKN, SNCA, VPS35
Column: 415_2024_Article_12687.nxml-Table_3-Gene

Paper: PMC11561062
